Gene lists read by software from the paper's tables and supplementary files (Rummagene). Names were converted to human gene symbols, whatever the organism studied; row order is not kept.

Genes (5): ATP5PF, F2, F3, F5, F7
Column: CIN2019-8718571.nxml--F
Caption: a validation procedure to assess WOA and its modifications. The following sections have Tables **3**  Result comparison among optimization algorithms [2]F1F2F3F4F5F6F7

Paper: PMC6512044
